Paper: PMC12824412
Gene lists read by software from the paper's tables and supplementary files (Rummagene). Names were converted to human gene symbols, whatever the organism studied; row order is not kept.

Column: 41598_2025_Article_27383.nxml-Table_1-Gene_Symbol; 41598_2025_27383_MOESM2_ESM.docx-0-Gene
Genes (26): ACTB, APMAP, B2M, CAPZB, CCDC50, CDIPT, CRNKL1, CSNK2B, DDB1, FBXO7, FNBP1, GAPDH, GNB1, GUSB, HCLS1, HPRT1, NCOA4, NELFB, PCBP2, PRKCSH, RELA, RHOA, SMU1, STAU1, TBP, YWHAZ

Column: 41598_2025_Article_27383.nxml-Table_2-Gene
Genes (24): ACTB, APMAP, B2M, CAPZB, CCDC50, CDIPT, CRNKL1, DDB1, FBXO7, FNBP1, GAPDH, GNB1, GUSB, HCLS1, HPRT1, NCOA4, PCBP2, PRKCSH, RELA, RHOA, SMU1, STAU1, TBP, YWHAZ
